Paper: PMC3994162
Gene lists read by software from the paper's tables and supplementary files (Rummagene). Names were converted to human gene symbols, whatever the organism studied; row order is not kept.

Column: pone.0094663.pdf-1-Symbol
Genes (33): MBP, HP, C5, ALB, SERPINA1, HPX, C3, FGG, FGA, APOE, JCHAIN, FGB, HBA1, FCGBP, LPA, APOA2, VWF, A2M, APOA1, ITIH4, C4BPA, ITGA2B, KLKB1, PLG, MYH9, PON1, SERPING1, FLNA, LGALS3BP, CD5L, PROS1, TLN1, APOL1
